Source: Rummagene, which extracts columns of genes from supplementary tables. Genes are given as human symbols even where the study used another organism, and not in the table's order.

Genes (922): AACS, AAR2, AARS1, AASS, ABCB8, ABCC2, ABCE1, ABL1, ACER2, ACIN1, ACKR4, ACSL4, ACTN2, ACTN4, ACTR3, ACVR1, ADGRL2, ADNP2, AEBP2, AFDN, AFF4, AGAP4, AGPAT4, AHCTF1, AHSA1, AJUBA, AKAP9, AKIRIN2, AKT2, ALG10B, ALMS1, AMD1, AMH, AMOT, ANAPC5, ANAPC7, ANKFY1, ANKRD1, ANKRD10, ANKRD11, ANKRD61, AP3D1, APOL2, APTX, AQR, ARF1, ARF5, ARFGEF1, ARFGEF3, ARFIP2, ARHGAP17, ARHGAP32, ARHGAP35, ARHGEF12, ARHGEF37, ARID1B, ARID4B, ARIH1, ASNS, ASPH, ASPSCR1, ATAD3B, ATF3, ATG12, ATL2, ATM, ATP11B, ATP13A3, ATP6V1B2, ATR, BAG3, BARHL2, BBIP1, BCOR, BEST1, BHLHE22, BIN1, BLCAP, BLTP3A, BMAL1, BMPR2, BNIP3, BRWD1, BSDC1, BSN, BTAF1, BTBD2, BTF3, BTN2A2, BUB1, BUD31, BZW2, C2CD3, CA2, CABIN1, CACHD1, CACNG5, CACTIN, CAMSAP2, CAND1, CAPZA1, CARS1, CASK, CBARP, CBX6, CCDC122, CCDC136, CCDC14, CCDC150, CCDC88A, CCDC88C, CCNG2, CCNL1, CCNL2, CCNT2, CCT8, CD164, CD46, CD47, CDK12, CDK13, CDKN2B, CEL, CELSR3, CENPK, CENPL, CEP290, CEP295, CEP43, CEP78, CEP83, CEP95, CFAP141, CFAP53, CFAP70, CGGBP1, CHAC1, CHD1, CHD6, CHERP, CHFR, CHGB, CHIC2, CHM, CHORDC1, CHRM4, CHUK, CLASP1, CLCN5, CLINT1, CLIP1, CLK1, CLK3, CLSTN2, CLTC, CMIP, CMYA5, CNTRL, COG2, COL27A1, COPA, COPB2, CPEB4, CREB5, CREBRF, CRYBG3, CSE1L, CSGALNACT2, CSNK1A1, CSNK2A1, CSPP1, CSRNP1, CTDSPL2, CTNND1, CTSZ, CTTN, CTTNBP2NL, CUBN, CYB5R1, CYLD, CYP46A1, DCAF10, DCAF17, DCAF4L1, DCAF8, DCHS1, DCTN2, DCUN1D5, DDX1, DDX11, DDX17, DDX18, DDX21, DDX39A, DDX42, DEAF1, DENND5A, DEPDC1, DHRS2, DHX15, DHX36, DIAPH3, DICER1, DIPK2A, DIS3L2, DLST, DMD, DMTF1, DNAAF9, DNAH17, DNAH6, DNAH7, DNAJA4, DNAJB11, DNAJB6, DNHD1, DNMBP, DOCK1, DOCK3, DPM1, DPY19L1, DRC11L, DSP, DST, DUS4L, DUSP10, DUSP16, DYNC1LI2, DYNC2I1, DYRK1A, DZIP3, E2F3, E2F7, E2F8, EBLN2, EDRF1, EEF1A2, EFCAB14, EFNB2, EGR3, EIF2A, EIF3B, EIF3E, EIF3F, EIF4B, EIF4E, EIF5B, ELF1, ELP1, ELP2, ENO3, ENY2, EP300, EP400, EPC1, EPN1, ERCC4, ERCC6, ERCC6L2, ERV3-1, ERVK3-1, ESCO2, ETF1, ETNK1, ETV3, ETV5, EVL, EXOC1, EXOC6B, EXOSC9, EZH2, F8, FAM133B, FAM193A, FAM222A, FAM53C, FANCB, FANCC, FANCI, FANCL, FANCM, FAR1, FAT1, FAT4, FBN1, FBRS, FBXO11, FBXO22, FBXO3, FBXO7, FBXW4, FBXW7, FGFRL1, FLCN, FMNL2, FNBP1L, FOSL2, FOXE1, FOXJ1, FOXO3B, FOXQ1, FRA10AC1, FUBP1, FUS, FUT1, FXR1, FYCO1, FYN, FYTTD1, G2E3, GABRR2, GARRE1, GARS1, GBF1, GCLC, GCM1, GCNT7, GEN1, GIGYF2, GLB1L2, GLS, GMFB, GMNN, GNAS, GNB2, GNG13, GNGT1, GNL2, GNL3L, GOLGA2, GOLGA8T, GOLGB1, GOSR1, GPATCH2L, GPBP1L1, GPR137C, GPR3, GPR50, GRK2, GTF2H1, GTF3C3, GTPBP1, GTPBP8, H1-0, H1-2, H2AC16, H2BC15, H2BC21, H2BC5, H3-3A, H3C10, H3C12, H3C6, HACD3, HACE1, HAT1, HBS1L, HCFC1, HCFC2, HDAC2, HDAC8, HDGFL3, HDLBP, HECTD2, HECTD4, HELZ2, HERC1, HERC2, HES7, HMCN1, HMGB1, HMGCL, HNRNPH3, HOMER2, HOXD10, HPS4, HS6ST3, HSP90AB1, HSPA12A, HSPA6, HSPD1, HSPG2, HSPH1, IARS1, ICE2, IFRD1, IGF2BP2, IGF2R, IL17RB, IMMP1L, INF2, INSM2, INTU, IPO5, IREB2, IRF2BP2, IRS2, IRS4, ISG20, IST1, ITGAV, ITGB3BP, ITSN1, IVNS1ABP, JAM3, KANSL1L, KCNB1, KCND1, KCNK5, KCTD10, KDM1A, KDM4B, KDM5B, KDM6A, KDM7A, KHDRBS1, KIAA1958, KICS2, KIDINS220, KIF13B, KLF10, KLF5, KLHL11, KLHL29, KMT2C, KNTC1, KPNA4, KPNB1, KRCC1, KRI1, KRR1, LAMP1, LARP1, LARS1, LRIF1, LRP1, LRP1B, LRP2, LRP4, LRP6, LRRC43, LRRC51, LRRTM2, LRTM3, LSG1, LSM8, LSMEM1, LTBP1, LZTS2, LZTS3, MACF1, MACROH2A1, MACROH2A2, MAN2A1, MAP3K1, MAP3K12, MAP3K13, MAP3K15, MAP3K2, MAP3K20, MAP3K7, MAPK12, MAPK1IP1L, MAPK8IP3, MAPK9, MARCHF5, MASP2, MAST4, MAU2, MBNL1, MCCC2, MCM10, MCM3, MCM3AP, MCM5, MDN1, MED1, MED15, MED16, MED17, MED23, METTL22, METTL3, MFN2, MGST3, MIB1, MIPOL1, MKI67, MKLN1, MLXIP, MOB1B, MRC1, MRPS22, MSI2, MSL2, MTBP, MTF2, MTHFSD, MTMR9, MTOR, MTR, MYEF2, MYH10, MYO6, MYSM1, N4BP2L2, NAA15, NAA60, NABP1, NADK, NAE1, NAF1, NAIF1, NAP1L1, NAP1L4, NAPA, NASP, NBPF10, NBPF15, NBPF8, NBR1, NCR3LG1, NDEL1, NDUFA2, NECTIN3, NEK2, NEK3, NET1, NF1, NGFR, NGLY1, NHLH1, NIBAN1, NIFK, NISCH, NKAPD1, NKRF, NLRP14, NOL8, NPHP4, NRDC, NTPCR, NUMB, NUP153, NUP205, NUP210, NUP50, NUP58, NUP85, NXF1, OGA, ONECUT3, OSBPL2, OSGEP, OTUD4, OTUD7B, OVGP1, P3H2, PAFAH1B1, PAK1, PALS2, PAPOLA, PAWR, PAXBP1, PAXIP1, PCDH10, PCID2, PCNP, PCNX2, PCSK7, PDK3, PEAK1, PER2, PES1, PHF2, PHF20L1, PHIP, PHLDB3, PIAS2, PICALM, PIGG, PIGT, PIK3R4, PIP5K1C, PLEKHH1, PLEKHM3, PLK4, PMM2, PMS2, PNISR, PNP, POC1B, POGZ, POLI, POLK, POLQ, POLR2A, POLR2B, POM121, POM121C, PPAT, PPHLN1, PPM1L, PPP1R15A, PPP1R15B, PPP1R37, PPP1R9B, PPP2R1A, PPP5C, PPP6R3, PREX1, PRKAA2, PRKAB2, PRKAR1A, PRKCI, PRKDC, PRPF38A, PRPF38B, PRRC2B, PSMD1, PSME4, PSTK, PTEN, PTPDC1, PUM1, PXDN, PXDNL, QKI, QRSL1, QSER1, RAB11FIP4, RAB18, RAB39A, RAB3GAP1, RABGAP1L, RABL6, RAC1, RAE1, RANBP2, RASAL2, RASEF, RASSF9, RBM23, RBM33, RBM39, RBMX, RCN2, RDH11, RELA, RELT, RFC5, RFPL4A, RIGI, RIOK3, RLF, RNF103, RNF169, ROCK1, RPL10A, RPL27A, RPL3, RPRD1A, RPS24, RPS6, RPS6KB1, RPS6KL1, RREB1, RRP12, RSL24D1, RSPRY1, SAAL1, SAFB, SAMD4B, SAR1A, SART3, SCAF11, SCG2, SCG3, SCML1, SCML2, SCUBE3, SDC3, SDE2, SDF2, SDHA, SEC22C, SEC61A1, SECISBP2, SENP6, SEPTIN7, SERPINB6, SERPINH1, SESN2, SETD5, SETX, SFRP1, SFXN1, SGMS1, SGSH, SHC2, SHPRH, SIK3, SKIL, SKP2, SLC16A3, SLC1A3, SLC20A1, SLC22A5, SLC24A4, SLC25A28, SLC25A29, SLC25A3, SLC25A36, SLC25A44, SLC25A46, SLC2A12, SLC30A7, SLC35A3, SLC35F1, SLC35G1, SLC38A1, SLC39A9, SLC44A5, SLC4A1AP, SLC7A11, SLC9A1, SLCO2A1, SLIT2, SMC4, SMCHD1, SMNDC1, SMPD4, SMURF2, SNX2, SOS1, SOWAHD, SP3, SPAG9, SPCS3, SPDL1, SPTAN1, SRBD1, SREK1, SRP19, SRP54, SRSF10, SRSF11, SRSF4, ST7L, STARD9, STC2, STIP1, STK4, STOML1, STRIP1, STRN4, STT3B, STX18, SUCLG1, SUN1, SUPV3L1, SV2C, SYMPK, SYT4, TAB3, TAF11, TAF2, TANC1, TAOK2, TARS2, TBC1D12, TBC1D15, TBL1XR1, TBX20, TBX3, TCERG1, TCF4, TCP1, TDRKH, TERF1, TET2, TFG, THUMPD1, THUMPD2, TIGD4, TINCR, TLL2, TMED5, TMEM128, TMEM131, TMEM151A, TMEM161B, TMEM167B, TMEM183A, TMEM236, TMX3, TNFRSF9, TOP2B, TPP2, TRA2A, TRA2B, TRAF4, TRIM72, TRIP12, TRMT13, TSHZ2, TSPYL4, TSTD2, TTBK2, TTC24, TTL, TUBE1, TUG1, TYMS, TYW1B, TYW5, U2SURP, UACA, UBA1, UBA2, UBA5, UBALD1, UBAP2L, UBE2G2, UBE2Z, UBE3A, UBE3B, UBE3C, UBP1, UBR3, UBR4, UBR5, UBXN4, UGGT2, UHRF2, ULK4, UQCRC2, USH1C, USP1, USP22, USP32, USP33, USP34, USP36, USP38, USP49, USP7, UTP15, VEGFA, VPS13A, VPS8, VSIR, WAPL, WARS1, WDR26, WDR27, WDR33, WDR75, WEE1, WLS, WSB1, XKR7, XNDC1N, XRCC2, XRN1, YARS1, YEATS2, YIPF6, YME1L1, ZBED5, ZBTB11, ZC3H12B, ZCCHC14, ZCCHC9, ZDHHC17, ZDHHC6, ZFR, ZKSCAN5, ZMAT3, ZMYM2, ZMYM4, ZNF14, ZNF195, ZNF224, ZNF226, ZNF24, ZNF274, ZNF283, ZNF302, ZNF317, ZNF350, ZNF354B, ZNF425, ZNF449, ZNF460, ZNF507, ZNF514, ZNF518A, ZNF519, ZNF562, ZNF579, ZNF621, ZNF654, ZNF655, ZNF695, ZNF697, ZNF699, ZNF724, ZNF746, ZNF75A, ZNF891, ZRANB2, ZSCAN12, ZSCAN25, ZSCAN30, ZSCAN9, ZSWIM4, ZSWIM6, ZSWIM8, ZSWIM9, ZXDC, ZYG11A
Column: 41467_2024_51270_MOESM6_ESM.xlsx-Sheet1-1064_DEGs_from_A-KINACT_effector_cells

Genes (373): ACKR4, ACTN4, AFF4, AGPAT4, AKIRIN2, AMH, ANKRD1, ARC, ARFGEF3, ARFIP2, ARHGAP17, ARHGAP29, ARIH1, ARL14, ASPH, ASPSCR1, ATF3, ATF6, ATL2, ATP11B, ATP13A3, ATP6V1B2, ATRX, BAG3, BARHL2, BBIP1, BCOR, BEST1, BET1, BHLHE22, BLTP1, BMP2, BSN, BTBD2, BTN2A2, C2CD4C, CAMK2N2, CAPZA1, CBARP, CCDC92B, CCNL1, CELSR3, CENPL, CEP290, CEP295, CEP83, CEP95, CFAP184, CFAP58, CHD1, CHORDC1, CHRM4, CHST1, CHUK, CLK1, CMIP, CMYA5, COG5, CPEB4, CREB5, CREBRF, CREBZF, CSNK1A1, CSNK1E, CSRNP1, CUBN, CUX2, DCAF10, DCAF4L1, DCAF8, DCHS1, DDX3X, DEAF1, DEK, DENND5A, DHX15, DHX36, DIAPH3, DICER1, DNAH11, DNAH17, DNAH6, DNAH7, DNAJB6, DNMBP, DUS3L, DUSP1, DUSP10, DUSP16, DUSP4, DUSP5, EEF1A2, EFNA2, EGR1, EGR3, EIF3E, ELFN2, ENO3, EP300, EPC1, EPHA2, ERCC4, ETV5, FAR1, FAT4, FBXW7, FOSL2, FOXD3, FOXJ1, FOXL1, FOXQ1, FRZB, FSTL3, FUT1, FXR1, FYN, GABBR2, GABRR2, GARS1, GBF1, GCM1, GLIPR1, GLS, GNGT1, GPATCH2L, GPR3, GPRC5A, H2BC15, H2BC21, H2BC26, H3C10, H3C6, HBEGF, HBS1L, HDAC7, HDGFL3, HECTD2, HELZ2, HIBCH, HSD17B12, HSP90AA1, HSPA14, HSPA1B, HSPA6, HSPD1, HSPH1, IARS1, IFRD1, IGF2R, INSM2, INTU, IP6K2, IRF2BP2, IRS2, ISM1, ITGAV, ITGB3BP, IVNS1ABP, JAG1, JUNB, KCNJ4, KCTD10, KDM4B, KDM7A, KHDRBS1, KLHL25, KLHL29, KMT2C, KRI1, LAMP1, LATS2, LBH, LRATD2, LRP1B, LRP4, LRRTM2, LRTM3, MAB21L1, MAP3K13, MAP3K2, MAP3K20, MAP3K7, MASP2, MAST4, MCL1, MGAT3, MOB1B, MOXD1, MRC1, MSI2, MYEF2, MYSM1, NACAD, NAPA, NBPF10, NCAPH2, NDUFA13, NDUFB9, NECTIN3, NEMP2, NF1, NGFR, NHLH1, NIT1, NOCT, NOTUM, NUAK2, NUMBL, NUP58, NXF1, OGA, OLFM2, ONECUT3, OPRD1, OSBPL9, OVGP1, PAPOLA, PAXBP1, PCDH10, PCNX2, PDS5B, PDX1, PLEKHH1, PMAIP1, PNISR, PNMA2, POLG, PPP1R15A, PPP1R15B, PPP1R1A, PPP2R1A, PRKD3, PRKG1, PRR35, PSAP, PSIP1, PSMC4, PTX3, RAB39A, RAB3B, RABGAP1L, RABL6, RASD2, RASEF, RBM39, RBMS3, RELT, RFPL4A, RHBDD3, RLF, RNF103, RNF122, RNF169, RPL10A, RPL24, RPL3, RPL32, RPRM, RPS24, RPS3, RPSA, RRP12, RSL24D1, RSRC2, SACK1G, SAMD4B, SBK1, SCG2, SCML1, SDE2, SEPTIN7, SERPINH1, SETX, SGMS1, SHANK1, SHISA2, SHPRH, SLC2A12, SLC38A1, SLC38A9, SLC39A9, SLC6A15, SLC6A17, SLC7A11, SLC9A1, SMC4, SOCS3, SORCS1, SP3, SPAG9, SPCS3, SPDL1, SPRED2, SPRY2, SRP19, STK4, STX18, SUB1, SUPV3L1, SV2C, TANC1, TBC1D8B, TBX20, TBX21, TCERG1, TCIM, TET2, TFCP2L1, THUMPD2, TIGD4, TLX3, TMEFF1, TMEM131, TMEM151A, TMEM161B, TMEM178B, TMPO, TNFRSF9, TRA2B, TRMT13, TSHZ2, TTC39A, TUBE1, TXNL1, TYW1B, TYW5, U2SURP, UBE3A, UBE3C, UBR3, UBR4, UHRF2, UNCX, USP1, USP34, USP7, VIM, VIRMA, VSIR, VWA1, WAPL, WDR33, WNT6, YARS1, YME1L1, ZBTB11, ZC3H11B, ZC3H14, ZFTRAF1, ZIC1, ZMYM2, ZNF10, ZNF134, ZNF14, ZNF195, ZNF24, ZNF274, ZNF350, ZNF416, ZNF419, ZNF429, ZNF460, ZNF551, ZNF572, ZNF697, ZNF77, ZNF773, ZNF776, ZRANB2, ZSCAN12, ZSCAN9, ZSWIM6, ZXDA
Column: 41467_2024_51270_MOESM7_ESM.xlsx-Sheet1-410_DEGs_from_A-KINACT_control_cells

Paper: PMC11379911
